Paper: PMC9554491
Source: Rummagene, which extracts columns of genes from supplementary tables. Genes are given as human symbols even where the study used another organism, and not in the table's order.

Column: fendo-13-995972.nxml--Gene_markers_1
Caption: CD163, CD206, CD86, CD14, CD57, KIR3DL1, CD7, CD16, CD1C, and CD141 (p < 0.05, **Table 2**)  Correlation analysis between GPI and related genes and markers of immune cellsCD19CD20CD70CD8ACD8BCD25CD183CD185CD278CD212CD191CD195CD194CD365CD360IL23RCD196FOXP3CD73CD127PD-1CTLA4LAG3CD68CD11BNOS2IRF5CD163CD206CCL2CD86CD14CD33CD57KIR3DL1CD7CD16CD55CD1CCD141
Genes (36): B3GAT1, CCL2, CCR1, CCR4, CCR5, CCR6, CD14, CD163, CD19, CD1C, CD33, CD55, CD68, CD7, CD70, CD86, CD8A, CD8B, CTLA4, CXCR3, CXCR5, FOXP3, HAVCR1, ICOS, IL12RB1, IL21R, IL23R, IL7R, IRF5, ITGAM, KIR3DL1, LAG3, MRC1, NOS2, NT5E, THBD
